Source: Rummagene, which extracts columns of genes from supplementary tables. Genes are given as human symbols even where the study used another organism, and not in the table's order.

Genes (127): TUBB6 CRTC3 RAB33B ITGA5 HSPA12A COL4A2 DNAJB6 GABARAPL1 SUSD5 ZNF219 CSDC2 TUBB2B WBP4 NT5E BHMT2 DBN1 LIMS2 MMRN2 RHOQ ITGB3 AHNAK2 ENAH CISD1 MED21 CCDC69 MCAM UBE2D2 SRSF11 DPYSL3 DAAM2 CAVIN1 KCTD17 L1CAM THRA REEP1 MTMR11 FAM131B SLC5A7 SGCA CLIP3 ACTC1 DMPK MSX2 FHL3 MMP28 TNFSF12 TRPC3 SOX10 AOPEP STK38L HSPB6 LPIN1 ANKRD40 TRMT11 SYDE1 CRTAC1 CSPG4 PLP1 CAVIN2 MPZ NCS1 PDLIM7 KCNJ8 CDC14B SYNE3 TFE3 PEA15 TSPAN2 LARP6 KIF3C ME1 GPM6B EPM2A TNS1 RRAS2 BDNF HPD PDLIM4 NPR1 CDKN1C DNAJC15 ENO2 CTIF CAV1 TCEAL2 EFEMP1 KPNA3 MXRA7 OSBPL10 FEZ1 SCARA3 CADM3 SPACA9 CAND2 FLNC PLN PRPH CPQ CCDC91 S100B ACO1 HDGFL3 HNRNPD MFAP5 RXRG HSPB1 HOXA4 PITPNB MAL TGFB1I1 BCHE HSPB8 SVIL PTPN11 MAP1A VAMP4 AP1S2 CDKN2C BIN1 TBXA2R DYSF EHD1 NRXN1 FERMT2 OPA1 DMWD NRIP2
Column: v1.xml-Table_3-Gene_symbol

Paper: PMC3071046
